Paper: PMC12580166
Source: Rummagene, which extracts columns of genes from supplementary tables. Genes are given as human symbols even where the study used another organism, and not in the table's order.

Column: JAT-45-2641-s001.docx-0-Gene
Genes (10): ABCB11, ALB, CYP1A2, CYP2C19, CYP2C9, CYP2D6, CYP2E1, CYP3A4, HNF4A, SLCO1B1
